Paper: PMC13566592
Source: Rummagene, which extracts columns of genes from supplementary tables. Genes are given as human symbols even where the study used another organism, and not in the table's order.

Column: v1.xml-Table_3-Gene
Genes (19): ITGA3, DDIT3, DUSP5, DUSP1, ANKRD1, ITGAV, FGFR3, NR4A1, ATF2, MAPK11, MAP2K6, GAPDH, SNAI1, VCAN, TPM4, NRAS, KLC1, VIM, COL6A1
